Paper: PMC3615180
Gene lists read by software from the paper's tables and supplementary files (Rummagene). Names were converted to human gene symbols, whatever the organism studied; row order is not kept.

Column: v1.xml-Table_2-Gene
Genes (7): LDB2, CPNE1, DUS4L, GLI3, NEBL, ARHGAP25, BCAP29
